Source: Rummagene, which extracts columns of genes from supplementary tables. Genes are given as human symbols even where the study used another organism, and not in the table's order.

Genes (38): ERBB3 EGR1 BMP2 SPARC OGA TNFRSF1A SRC CCN1 C3AR1 ERBB4 JUN RETNLB MAP3K1 WNT3A STAT3 HMGA1 TLR3 CDKN2A CCN2 ITGB6 DCN SPTLC2 ADA KLF4 RELA SRF EGF GLIS2 SOX4 TBX5 TGFB2 STAT6 SHH INHBB SEMA7A ACOX1 C5AR1 TNFRSF1B
Column: 41467_2022_35639_MOESM1_ESM.pdf-3-Unnamed_0
Caption: bottom panel, and cardiac function was significantly decreased as determined by ejection fraction (Table **S1**)  Supplementary Information

Paper: PMC9780334
